Source: Rummagene, which extracts columns of genes from supplementary tables. Genes are given as human symbols even where the study used another organism, and not in the table's order.

Genes (6): CCL28, CCR10, GAPDH, ITGB1, MMP2, MMP9
Column: mmr-25-02-12573.nxml--Gene
Caption: (28) and normalized to the internal reference gene GAPDH. The primers are listed in **Table III**  Sequences of primers for reverse transcription-quantitative PCRCCL28CCR10MMP2MMP9ITGB1GAPDH

Paper: PMC8711019
